Paper: PMC5881652
Gene lists read by software from the paper's tables and supplementary files (Rummagene). Names were converted to human gene symbols, whatever the organism studied; row order is not kept.

Column: ijmm-41-06-3185.nxml--Antibody
Caption: the average number of positive cells in the regions. The antibodies are listed in **Table I**  The antibodiesSca-1CD34CD44CD45NestinDCXNF-HGoat anti-rabbitGoat anti-mouse
Genes (5): CD34 DCX CD44 NEFH PTPRC
